Paper: PMC12367143
Source: Rummagene, which extracts columns of genes from supplementary tables. Genes are given as human symbols even where the study used another organism, and not in the table's order.

Column: pcbi.1013353.s002.pdf-5-Enzyme
Genes (6): AARS1, DARS1, FARSA, KARS1, NARS2, PARS2

Column: pcbi.1013353.s002.pdf-13-Unnamed_0
Genes (10): AARS1, CARS2, DARS1, EARS2, FARSA, KARS1, NARS2, PARS2, VARS1, WARS1
